Gene lists read by software from the paper's tables and supplementary files (Rummagene). Names were converted to human gene symbols, whatever the organism studied; row order is not kept.

Genes (1552): AANAT ABCA10 ABCA12 ABCA13 ABCC3 ABCC8 ABCG8 ABHD2 ABI3BP ABR ACAN ACE2 ACMSD ACSL1 ADAM12 ADAM29 ADAM33 ADAMTS13 ADAMTS14 ADAMTS18 ADAMTS7 ADAMTS9 ADAMTSL1 ADAMTSL2 ADAMTSL3 ADCY2 ADCY7 ADCY8 ADCY9 ADGB ADGRB2 ADGRB3 ADGRD1 ADGRE5 ADGRF5 ADGRG1 ADGRG5 ADGRL1 ADGRL2 ADGRL3 ADRB2 AFAP1L1 AFF3 AGAP1 AGBL1 AGMO AGO4 AGPAT4 AGTPBP1 AGTR1 AHNAK2 AHSP AK8 AKAP13 AKAP6 AKAP9 AKR1D1 AKT3 ALK ALOX5 ALPK1 ANGPTL1 ANKK1 ANKRD11 ANKRD12 ANKRD13D ANKRD29 ANKRD44 ANO2 ANO3 ANO5 ANPEP ANXA9 AOAH AOPEP AOX1 AP1S3 AP2A2 APBA2 APBB2 APOBEC3A AQP9 ARAP2 ARB2A ARFGEF3 ARG1 ARHGAP10 ARHGAP15 ARHGAP24 ARHGAP26 ARHGAP29 ARHGAP31 ARHGAP39 ARHGAP4 ARHGAP6 ARHGEF10L ARHGEF11 ARHGEF15 ARHGEF17 ARHGEF2 ARHGEF3 ARID4B ARID5B ARK2C ARL15 ARMC3 ARNT2 ARRB1 ARSG ARVCF ASAP1 ASAP2 ASAP3 ASB13 ASB15 ASH1L ASTN1 ATAD2B ATCAY ATG2A ATG7 ATP6V0D2 ATP6V1C2 ATRX ATXN1 AUTS2 AXIN1 AXL AZU1 B4GALT5 B4GALT6 BABAM2 BACH1 BAHCC1 BANK1 BATF2 BAZ1A BCAR3 BCL11A BCL2 BCL2L2-PABPN1 BCL6 BCOR BCR BDP1 BEAN1 BIN2 BIRC6 BLK BLTP1 BMPER BMPR2 BNC2 BNIP1 BPI BPTF BRME1 BSN BTBD16 BTBD9 BTNL9 C10orf90 C11orf21 C11orf42 C14orf39 C16orf95 C19orf84 C1QL3 C1QTNF1 C1QTNF4 C1orf141 C1orf159 C1orf167 C1orf21 C3 C4orf50 C5AR1 C6orf58 C8orf34 C9orf152 C9orf57 CA4 CA5A CA8 CABP1 CACNA1C CACNA2D1 CACNB2 CACNG4 CADM2 CADPS CADPS2 CALN1 CAMK1D CAMK2B CARD11 CARD9 CASKIN2 CASP10 CASZ1 CATSPERG CBFA2T3 CBLB CCDC170 CCDC200 CCDC7 CCDC83 CCDC85A CCDC88A CCDC88B CCDC88C CCDC91 CCM2L CCNY CD160 CD163 CD177 CD244 CD247 CD300A CD300LB CD38 CDC42BPA CDC42BPB CDH18 CDH4 CDH7 CDH8 CDK14 CDKAL1 CDO1 CEACAM1 CEACAM3 CEACAM4 CEACAM8 CELA1 CELF2 CEMIP CEMIP2 CEP192 CEP78 CFAP47 CFAP91 CFAP95 CFAP96 CFAP97D2 CFLAR CHD9 CHIT1 CHRDL1 CHRM2 CHRNE CHST11 CHST15 CHST2 CHSY3 CIMAP2 CIMAP3 CIMIP7 CIROZ CLASP2 CLDN5 CLEC12B CLEC14A CLEC16A CLEC2D CLEC4C CLEC4D CLEC4E CLIP1 CLMN CLSTN2 CLTCL1 CMIP CMKLR1 CNDP1 CNTLN CNTN4 CNTN5 CNTN6 CNTNAP2 CNTNAP3 CNTNAP3B COL19A1 COL21A1 COL22A1 COL28A1 COL4A1 COL8A2 COLEC12 CORIN CPA6 CPE CPED1 CPN1 CPQ CPVL CRACD CRADD CREB5 CREM CRISP1 CRISPLD1 CROCC2 CRTAC1 CRX CSF2RA CSF3R CSGALNACT1 CSMD1 CSMD2 CTBP2 CTNNA2 CTNNA3 CTNND1 CTNND2 CTTNBP2 CUEDC1 CUX1 CUX2 CX3CR1 CXCL3 CXXC4 CYP19A1 CYP27A1 CYP27C1 CYP2B6 CYP4F3 CYP7B1 CYRIA CYRIB CYTH1 DAAM2 DAB1 DAGLA DDAH1 DDB2 DDX60L DEFA3 DENND1A DENND2A DENND3 DENND4B DENND4C DENND5A DGKB DGKD DGKK DHDH DHRS7B DHRSX DHX34 DIAPH2 DIP2A DLC1 DLG5 DMRT1 DMXL2 DNAH12 DNAH17 DNAH2 DNAJC5 DNM2 DOCK1 DOCK11 DOCK2 DOCK4 DOCK5 DOCK6 DOK3 DOT1L DPP10 DPYD DPYS DRC10 DRC7 DRD4 DTNA DYNC1I1 DYRK1A DYSF DZIP1L EBF1 EBF2 ECM1 EDA EDIL3 EEPD1 EFNA5 EGF EHBP1L1 EIF4G3 ELANE ELMO1 ELSPBP1 EMID1 EML1 EML4 ENC1 ENPEP ENPP1 ENPP6 ENTREP1 EPB41L3 EPB41L4A EPDR1 EPHA6 EPHA7 EPHB1 EPHX4 EPS15 EPSTI1 ERBB2 ERBB4 ERBIN ERCC2 ERG ERICH3 ESRRB ESRRG ESYT2 ESYT3 ETS1 ETV6 ETV7 EVA1C EVI5 EXD1 EXOC4 EXT1 F10 F12 F13A1 F2RL3 FAF1 FAM110B FAM135B FAM163A FAM168A FAM178B FAM20A FAM9B FAR1 FAT2 FAT3 FBN1 FBXL7 FBXO27 FBXW9 FCGR2A FCGR3A FCRL1 FCRL3 FCRL6 FCRLB FER FER1L6 FES FGD4 FGD5 FGF10 FGF13 FGF14 FGFBP2 FGR FHAD1 FHOD3 FLI1 FLRT2 FLT1 FMN2 FMNL1 FMNL2 FNBP1 FNDC3B FOSL2 FOXD1 FOXF1 FOXN3 FOXP1 FOXP2 FPR1 FRAS1 FREM1 FRMD3 FRMPD3 FRY FSD1L FSHR FUT9 FYN FZD4 GABRA1 GABRB3 GADL1 GAK GALNT17 GALNT18 GALNT3 GALNT8 GALNTL5 GARIN1B GAS2L3 GATAD2A GDF7 GFOD1 GGA3 GK5 GLDN GLT1D1 GLYATL2 GNA14 GNAL GNB1 GNG2 GNLY GNMT GNPTAB GOLGA4 GOLGA8S GOLGB1 GPATCH8 GPC6 GPCPD1 GPD2 GPR143 GPR149 GPRC5B GRAMD2A GRB10 GRHL2 GRIA4 GRID2 GRIK1 GRIK2 GRIK4 GRIN2C GRIPAP1 GRK5 GRM8 GSAP GSDMD GSE1 GSG1L GTF2IRD1 GUCY2C GYG2 HACD1 HAUS5 HCK HDAC4 HDAC9 HDX HECW1 HECW2 HEG1 HELZ2 HEPH HEPHL1 HERC1 HEXD HEY2 HID1 HIP1 HIPK2 HIRA HIVEP3 HK3 HLA-DOB HLCS HMCN1 HMCN2 HMGCLL1 HNF1B HOMER1 HOXA3 HPN HPR HPX HRH1 HRH2 HRK HS3ST2 HS3ST5 HS6ST3 HSD17B2 HSH2D HSP90AA1 HSPA4L HTR3B HTR7 HYDIN IDO2 IFI16 IFI44L IGDCC3 IGF2BP1 IGF2BP2 IGF2BP3 IGF2R IGSF1 IGSF21 IKZF2 IL15 IL1B IL1R2 IL23R IL26 IL27 IL36R INPP4A INPP5A INPP5D INPP5K INSR INSYN2A INTU IQCJ-SCHIP1 IQCK IQGAP2 IRAK2 IRAK3 IRF8 ITCH ITFG1 ITGA11 ITGA2B ITGAD ITGAL ITGAM ITGAX ITPRID1 ITPRIP ITSN1 IVNS1ABP JAKMIP1 JAZF1 JDP2 JSRP1 KALRN KAT2B KAZN KCNAB3 KCNB1 KCNB2 KCND2 KCNE1 KCNG3 KCNH8 KCNIP4 KCNJ15 KCNJ2 KCNK10 KCNK13 KCNK2 KCNMA1 KCNN2 KCNT2 KCNU1 KDM4B KDM6A KHDRBS2 KIAA0319L KIAA1217 KIAA1328 KIF13A KIF16B KIF19 KIF26B KIFC3 KIR3DL2 KIRREL1 KIRREL3 KL KLF12 KLHDC4 KLHDC8A KLHL4 KLK14 KLRF1 KMT2C KNDC1 KREMEN1 KRT72 KRTAP10-4 KYNU L3MBTL4 LAMA2 LAMC2 LARGE1 LAT2 LDHD LDLRAD3 LENG8 LGALS9B LGR6 LGSN LHFPL2 LHFPL6 LIF LIFR LILRA1 LILRA6 LILRB1 LILRB2 LILRB3 LILRB4 LIM2 LIMCH1 LINGO1 LINGO2 LIPN LITAF LLGL2 LMF1 LMNTD2 LMTK1 LNX1 LOXHD1 LOXL3 LPAR1 LPCAT1 LPO LPP LRFN2 LRFN5 LRGUK LRIG3 LRMDA LRP1 LRP1B LRP2 LRP4 LRP6 LRRC24 LRRC4B LRRC4C LRRC74A LRRC74B LRRIQ1 LRRK2 LRRN2 LRRTM4 LSAMP LTBP1 LTF LTK LUZP2 LYN LYPD6 LYPD6B LYST LYVE1 LYZL6 MACF1 MACROD2 MAGI1 MAGI2 MAMDC4 MAN2C1 MAP3K5 MAP3K8 MAP4 MAPK1 MAPK14 MAPK8IP1 MAPK8IP3 MAPRE2 MARCHF1 MARCHF4 MARK1 MASP1 MAST3 MATCAP1 MB21D2 MBNL1 MBP MCF2L2 MCTP1 MCTP2 MDGA2 MED13L MED25 MEF2C MEIS1 MEIS2 MERTK MFAP3L MGAM MGAT4D MID1 MIPOL1 MITF MKX MLC1 MLLT10 MMD2 MMP16 MMP20 MMP23B MN1 MOB3B MORN5 MPEG1 MPPED2 MRC1 MROH8 MRTFA MS4A14 MS4A3 MS4A4E MSMP MSR1 MTARC2 MTSS1 MUCL3 MVD MX1 MX2 MYBL1 MYBPC1 MYBPC2 MYO10 MYO1E MYO1F MYO1G MYO3B MYO5C MYO6 MYO7B MYO9B MYOF MYOM2 MYRF MYT1L NAA11 NAALADL2 NADK2 NAGS NAIP NALCN NALF1 NARF NAV3 NBEAL2 NCALD NCAM1 NCAM2 NCF2 NCKAP5 NCOA1 NCOR2 NCR1 NDNF NDST3 NECTIN1 NEK5 NEK7 NEO1 NEURL1B NEURL3 NFAM1 NFASC NFIB NGEF NGF NHSL1 NID1 NINL NKAIN1 NKAIN2 NKAIN3 NLGN1 NLRC4 NLRC5 NLRP12 NMNAT2 NMUR1 NOL4 NOS1 NOS3 NOVA1 NOVA2 NPAS3 NPRL3 NR5A2 NR6A1 NRCAM NRG1 NRG3 NRP1 NRXN1 NRXN2 NRXN3 NSG2 NTNG1 NTNG2 NTRK3 NUAK1 NWD1 NXN NXPH1 OCA2 OGA OLFM4 OLFML2B OPCML OPHN1 OPLAH OPRD1 OPRK1 OR2F1 OR52N4 OSBPL1A OSBPL5 OSCAR OTOGL P2RY1 P2RY12 P2RY13 P2RY2 P2RY6 P3H2 PACRG PAK5 PALD1 PALM2AKAP2 PAMR1 PAN3 PAPPA PARD3 PARD3B PARP10 PARP12 PARP14 PARP15 PARP8 PARP9 PCBP3 PCDH15 PCDH17 PCLO PCNT PCOLCE2 PCP4 PCSK6 PCSK9 PDE10A PDE1C PDE4A PDE6A PDGFB PDGFC PDGFD PDGFRB PDPK1 PDSS2 PDZD4 PDZRN3 PDZRN4 PELI2 PEX5L PFKFB4 PGGHG PHACTR1 PHACTR2 PHF20 PI15 PI4KA PIAS1 PICALM PID1 PIEZO2 PIK3AP1 PIK3C2A PIK3R5 PIP4K2A PITPNC1 PITPNM2 PIWIL1 PKHD1L1 PKNOX2 PLA1A PLA2G2C PLA2G4A PLA2G4C PLAC8 PLB1 PLBD1 PLCB1 PLCB2 PLCB4 PLCE1 PLCL2 PLD1 PLEK PLEKHG3 PLEKHG4B PLEKHH1 PLEKHN1 PLOD2 PLPP4 PLSCR4 PLXDC2 PLXNA2 PLXNA4 PLXNC1 PLXND1 PNKP PODXL POF1B POTEG POTEI PPARG PPARGC1A PPCDC PPEF2 PPFIA3 PPFIBP1 PPFIBP2 PPM1B PPM1H PPM1L PPP1R16B PPP1R1C PPP1R3C PPP2R2B PPP2R2C PPP2R2D PPP2R5C PPP6R3 PRAM1 PRDM5 PRDM6 PREX2 PRICKLE1 PRICKLE2 PRKAG2 PRKCB PRKCE PRKCH PRKCQ PRKD1 PRKD2 PRKG1 PRKX PRMT8 PROK2 PRR16 PRR5L PRRT4 PRSS23 PRSS3 PRSS36 PRSS48 PRSS57 PSD3 PSG9 PSTPIP2 PTCHD1 PTCHD4 PTCRA PTGDR PTGIR PTK2 PTPN12 PTPRA PTPRC PTPRD PTPRG PTPRH PTPRJ PTPRK PTPRO PTPRQ PTPRS PXK PXN PYGL PYHIN1 PZP QKI QPCTL RAB11FIP3 RAB27B RAB31 RABEP2 RABGAP1L RAD51B RAD9A RALYL RAP1B RAP1GAP2 RAPGEF1 RAPGEF3 RAPGEF4 RASA2 RASA3 RASAL2 RASL10A RASSF1 RBFOX1 RBFOX3 RBM47 RBM6 RBMS2 RBPMS2 RCBTB2 REEP1 RELN RERE RGL1 RGL3 RGN RGS3 RGS7 RGSL1 RHBDF2 RIMBP2 RIMS2 RIN2 RIN3 RIPOR2 RIPOR3 RIPPLY3 RMDN3 RNF130 RNF144B RNF149 RNF152 RNF166 RNF17 RNF180 RNF213 RNGTT ROBO2 ROPN1L ROR1 RORA RP1L1 RPH3A RRAS2 RRH RSPH14 RSPH6A RSPO1 RSPO2 RTKN RTN1 RUBCNL RUNDC3A RUNX1 RUNX1T1 RUSC2 RXFP1 RXRA RYR1 RYR2 S1PR5 SAMD11 SAMD3 SAMD9 SAMD9L SAMHD1 SAMSN1 SASH1 SATB2 SAXO2 SBF2 SBK1 SBSPON SCFD2 SCIN SCLT1 SCNN1G SDK1 SEC14L4 SEMA3A SEMA5A SEMA6A SEMA6B SERPINE1 SESTD1 SETBP1 SEZ6L SEZ6L2 SFMBT2 SGCD SGCZ SGIP1 SGSM1 SH2B3 SH2D1B SH3BGR SH3BP5 SH3GL3 SH3KBP1 SH3PXD2B SH3RF1 SH3TC2 SHANK1 SHANK3 SHROOM4 SHTN1 SIGLEC1 SIGLEC7 SIGLEC9 SIM1 SIPA1L1 SIPA1L3 SIRAL2 SIRPA SIRPB2 SKAP1 SLC11A1 SLC14A1 SLC15A4 SLC1A3 SLC1A6 SLC1A7 SLC20A1 SLC22A2 SLC22A3 SLC24A3 SLC24A4 SLC25A13 SLC25A18 SLC25A21 SLC25A27 SLC25A42 SLC26A3 SLC27A6 SLC28A1 SLC28A2 SLC2A12 SLC2A14 SLC2A3 SLC2A7 SLC30A10 SLC35D4 SLC35G5 SLC38A11 SLC39A11 SLC43A2 SLC46A1 SLC46A2 SLC49A3 SLC4A8 SLC5A2 SLC5A4 SLC5A8 SLC6A12 SLC6A4 SLC7A2 SLC7A8 SLC8A1 SLC9A9 SLCO2B1 SLCO3A1 SLCO4C1 SLCO6A1 SLFN12L SLIT2 SLIT3 SLITRK5 SMAD6 SMCHD1 SMOC2 SMTN SMYD3 SNTB1 SNTG1 SNX22 SNX29 SORCS1 SOX30 SOX5 SOX6 SOX7 SP100 SPAG8 SPATA9 SPDYE6 SPIDR SPMAP2L SPMIP11 SPMIP6 SPON2 SPRY3 SPTBN2 SPTBN4 SPTBN5 SPTLC3 SREBF2 SRGAP1 SRPK2 SRRM2 SRRM4 SSBP3 SSC4D SSH2 SSTR3 ST3GAL4 ST6GAL1 ST6GALNAC5 ST8SIA6 STAB1 STAC STARD13 STARD9 STAT4 STC1 STEAP2 STIMATE-MUSTN1 STK10 STK32B STK39 STON2 STOX2 STX8 STXBP6 SULT2A1 SUMF1 SUN3 SUSD1 SYK SYN1 SYN2 SYN3 SYNE1 SYNE2 SYNGR1 SYT1 SYT17 SYTL3 TACC2 TAFA5 TANC1 TANGO2 TAOK3 TBC1D12 TBC1D14 TBC1D19 TBC1D22A TBC1D5 TBC1D8 TBC1D9 TBCD TBL1X TBX1 TBX21 TBX5 TBXAS1 TCF25 TCF4 TCF7L1 TCF7L2 TCIRG1 TDRD10 TDRD7 TDRP TEAD1 TEK TEKT3 TEKT5 TENM3 TENM4 TET3 TEX101 TEX15 TEX36 TFAP2E TFCP2L1 TFDP2 TFEC TGFB2 TGFBR1 TGFBR3 THEMIS2 THRB THSD4 THSD7B TIMM23B TIPE3 TKTL1 TLE6 TLL2 TLR2 TLR8 TMC8 TMCC3 TMEM100 TMEM131L TMEM132B TMEM132D TMEM150B TMEM181 TMEM184A TMEM255A TMEM255B TMEM35A TMEM51 TMEM74B TMPRSS4 TMTC1 TNC TNFRSF14 TNFRSF1B TNIK TNRC18 TNRC6B TNS1 TNS3 TOGARAM2 TOX TOX3 TP73 TPST1 TPTE TRAPPC10 TRAPPC9 TRERF1 TRHDE TRIM45 TRIM63 TRIM71 TRIO TRMT9B TRPA1 TRPC3 TRPC4 TRPC4AP TRPC6 TRPC7 TRPM3 TSBP1 TSC2 TSGA13 TSPAN11 TSPAN2 TSPAN32 TSPAN9 TSPOAP1 TTBK1 TTC16 TTC28 TTC29 TTC38 TTC39A TTC6 TTC7B TTC8 TTLL9 TUBA4B TUBGCP6 TXNRD3 TYK2 TYMP UACA UBR2 UBR5 UMODL1 UNC13B UNC13C UNC5C UNC79 UNC80 UPF2 USH2A USP24 USP28 USP32 USP36 USP42 UST UTRN UVRAG VAV3 VAX2 VCAN VCL VEGFC VIT VNN1 VPS13B VPS13C VPS37B VPS53 VPS8 VSIG4 VSX2 VTCN1 VWC2 VWF VXN WARS2 WASF3 WDFY3 WDFY4 WDR31 WFDC1 WFDC10B WIF1 WNT16 WNT9A WWC1 WWOX XAF1 XKR4 XPO1 XPO6 YES1 YJU2 YPEL1 ZAP70 ZBBX ZBED8 ZBP1 ZBTB16 ZBTB20 ZBTB46 ZBTB7C ZC3H18 ZCCHC7 ZEB2 ZFAND3 ZFHX3 ZFPM1 ZFPM2 ZFYVE28 ZHX2 ZMAT4 ZMIZ2 ZNF366 ZNF385B ZNF385C ZNF407 ZNF425 ZNF467 ZNF516 ZNF521 ZNF536 ZNF595 ZNF609 ZNF629 ZNF69 ZNF703 ZNF710 ZNF727 ZNRF2 ZPLD1 ZSWIM6
Column: media-19.xlsx-down_5-feature

Genes (2060): A2M AASS ABCA1 ABCA10 ABCA13 ABCA3 ABCA6 ABCA8 ABCA9 ABCC3 ABCC4 ABCC8 ABCC9 ABHD17C ABHD5 ABI3BP ABL2 ABLIM3 ABO ABTB2 ACADL ACE ACOT11 ACOXL ACSL1 ACSL3 ACSS2 ACSS3 ACTN1 ACTN2 ACVR1B ACVRL1 ADAM12 ADAM32 ADAM9 ADAMTS1 ADAMTS12 ADAMTS2 ADAMTS3 ADAMTS4 ADAMTS6 ADAMTS9 ADAMTSL1 ADAMTSL2 ADAMTSL3 ADCY1 ADCY2 ADCY4 ADCY6 ADCY8 ADGB ADGRA2 ADGRA3 ADGRB3 ADGRD1 ADGRE2 ADGRF5 ADGRG6 ADGRL2 ADGRL3 ADGRL4 ADGRV1 ADH1B ADRA1A AEBP1 AFAP1L1 AFDN AFF2 AFF3 AFF4 AFMID AGAP1 AGAP3 AGBL1 AGBL3 AGBL4 AGMO AGRN AHI1 AHNAK2 AIG1 AK8 AKAP12 AKAP6 ALCAM ALDH1A1 ALDH1A2 ALDH1L2 ALDH2 ALDH7A1 ALK ALPK1 ALPK3 ALPL ALS2CL AMOTL1 AMOTL2 ANGPT1 ANGPTL4 ANK1 ANK2 ANKFN1 ANKRD29 ANKRD30BL ANKRD50 ANKRD6 ANKS1B ANO10 ANO2 ANO4 ANO5 ANOS1 ANTXR1 ANXA3 ANXA4 AOPEP AP1B1 AP3B2 APBA1 APBB2 APLP2 APOL1 APP AQP1 AR ARAP3 AREG ARFGAP1 ARFGEF3 ARFRP1 ARG1 ARHGAP18 ARHGAP21 ARHGAP23 ARHGAP24 ARHGAP28 ARHGAP29 ARHGAP31 ARHGAP32 ARHGAP42 ARHGAP44 ARHGAP5 ARHGAP6 ARHGEF10L ARHGEF11 ARHGEF12 ARHGEF15 ARHGEF17 ARHGEF26 ARHGEF37 ARHGEF38 ARHGEF40 ARMC3 ARMCX4 ARNT2 ARRDC3 ARRDC4 ARSJ ASAP1 ASAP2 ASAP3 ASIC2 ASIP ASPA ASPH ASRGL1 ASTN1 ASTN2 ASXL3 ATCAY ATF3 ATN1 ATOH8 ATP13A3 ATP13A4 ATP1B1 ATP2C2 ATP6V0A1 ATP6V1B2 ATP8A2 ATP8B1 ATP9A ATRNL1 AUTS2 AVIL AXL B3GNT5 B4GALNT3 BAALC BACE2 BAG3 BAHCC1 BAIAP2 BAIAP2L1 BANK1 BASP1 BAZ2B BBOF1 BCAM BCAR1 BCAR3 BCAT1 BCL2L14 BCL6 BEND7 BGN BHLHE40 BICC1 BMP1 BMP2K BMP5 BMP6 BMPER BMPR1B BMPR2 BMX BNIP3L BRI3 BRINP1 BTBD16 BTBD3 BTNL8 BTNL9 C11orf96 C1R C1S C1orf116 C3 C3orf52 C5 C5AR1 C7 C8orf34 CA4 CA8 CABCOCO1 CABLES1 CACHD1 CACNA1A CACNA1B CACNA1C CACNA1D CACNA2D1 CACNA2D3 CACNB2 CADM1 CADM2 CADPS CADPS2 CALCRL CALD1 CALN1 CAMK2B CAMSAP2 CAND2 CAP2 CAPN8 CARD10 CARMIL1 CASKIN2 CASZ1 CATSPERT CAV1 CAV2 CAVIN2 CBFA2T3 CBR3 CCBE1 CCDC102B CCDC148 CCDC149 CCDC170 CCDC171 CCDC178 CCDC200 CCDC3 CCDC40 CCDC50 CCDC60 CCDC68 CCDC80 CCDC85A CCDC88A CCN1 CCN2 CCNG2 CCSER1 CD109 CD276 CD34 CD36 CD40 CD74 CD9 CDC14B CDC42BPA CDC42BPB CDH1 CDH11 CDH12 CDH13 CDH18 CDH2 CDH23 CDH26 CDH4 CDH5 CDH6 CDK14 CDK15 CDKL5 CDKN1A CEACAM19 CEBPB CECR2 CELSR1 CEMIP CEP112 CEP170 CEP70 CEP83 CFAP161 CFAP221 CFAP251 CFAP299 CFAP300 CFAP43 CFAP46 CFAP47 CFAP52 CFAP54 CFAP69 CFAP77 CFAP91 CFAP92 CFAP96 CFH CFTR CGNL1 CHD9 CHKA CHL1 CHN1 CHRM2 CHRM3 CHRNA7 CHST15 CHST9 CIITA CLDN5 CLEC1A CLIC2 CLIC4 CLIC6 CLIP2 CLMN CLMP CLSTN2 CLTCL1 CLU CLVS1 CMTM4 CMTM8 CMYA5 CNIH3 CNKSR3 CNN3 CNOT12 CNRIP1 CNTLN CNTN1 CNTN3 CNTN4 CNTN5 CNTN6 CNTNAP2 CNTNAP3B CNTNAP5 COBL COBLL1 COL14A1 COL15A1 COL16A1 COL18A1 COL19A1 COL1A1 COL1A2 COL21A1 COL22A1 COL23A1 COL24A1 COL26A1 COL27A1 COL3A1 COL4A1 COL4A2 COL4A3 COL4A4 COL4A5 COL5A1 COL5A2 COL6A1 COL6A2 COL6A3 COL6A6 COL8A1 COLEC12 CORO1C CORO2B CP CPA3 CPA6 CPAMD8 CPE CPEB4 CPED1 CPLANE1 CPM CPNE4 CPNE8 CPXM2 CR1L CRACD CRACDL CREB5 CRIM1 CRIP2 CRISPLD2 CRMP1 CRPPA CRY2 CRYBG3 CSF3R CSMD1 CSMD2 CSMD3 CSNK1E CSRNP3 CTDSPL CTIF CTNNA1 CTNNA2 CTNNA3 CTNNAL1 CTNND1 CTNND2 CTSB CTSH CTTN CTTNBP2 CTTNBP2NL CUEDC1 CUX1 CUX2 CX3CL1 CYB5R3 CYBRD1 CYFIP1 CYP19A1 CYP1B1 CYP3A5 CYP4B1 CYP7B1 CYSTM1 CYTH3 CYYR1 DAAM1 DAAM2 DAB1 DAB2IP DACH1 DACH2 DAPK1 DAPK3 DCBLD2 DCC DCDC1 DCDC2 DCHS2 DCLK1 DCLK2 DCN DDAH1 DDR2 DENND2A DENND2B DENND2C DENND5A DENND5B DEPP1 DEPTOR DGKB DGKG DGKI DHCR24 DHFR DHX32 DIO2 DIP2C DIPK2B DIXDC1 DKK2 DKK3 DLC1 DLG2 DLGAP1 DLGAP2 DLGAP4 DLL4 DMD DMGDH DMXL2 DNAAF4 DNAAF9 DNAH10 DNAH11 DNAH12 DNAH14 DNAH2 DNAH3 DNAH5 DNAH6 DNAH7 DNAH9 DNAI4 DNAJC18 DNAJC6 DNAL1 DNER DNM3 DNMBP DNTTIP2 DOCK1 DOCK3 DOCK4 DOCK6 DOCK7 DOK6 DPH6 DPP10 DPP6 DPYS DPYSL2 DPYSL3 DRAM1 DRC11 DRC8 DRG1 DSCAM DST DSTN DTNA DTX4 DUOXA1 DUSP1 DUSP6 DYNC1I1 DYNC2H1 DYNC2I1 DYNC2LI1 DYSF DZIP1L EBF1 EBF4 ECE1 ECPAS EDA EDIL3 EDN1 EDNRA EDNRB EEPD1 EFCAB6 EFCC1 EFEMP1 EFHC1 EFNA5 EFNB1 EFNB2 EGF EGFL7 EGFR EGLN3 EHD2 EHD4 EHF EIF2AK4 EIF4G1 ELF3 ELL2 ELN EMCN EMID1 EMILIN1 EML1 EMP1 EMP2 ENAH ENG ENOX1 ENPEP ENPP1 ENPP2 ENTHD1 ENTREP2 EOGT EPAS1 EPB41L1 EPB41L2 EPB41L3 EPB41L4A EPB41L4B EPB41L5 EPDR1 EPHA5 EPHA6 EPHA7 EPHB1 EPHB2 EPHB4 EPHX1 EPN2 EPOR EPS8 EPS8L2 ERBB3 ERBB4 ERC2 ERG ERRFI1 ESAM ESRP1 ESRRG ETS2 ETV1 EVA1C EVI5 EVPL EXPH5 EXT1 EYA1 EYA2 EYA4 EYS F2RL3 F3 F8 FAAH FADS3 FAM110B FAM114A1 FAM117B FAM135A FAM135B FAM13A FAM13C FAM171A1 FAM174B FAM178B FAM20A FAM20C FANK1 FAP FARP1 FARP2 FAT1 FAT3 FAT4 FAXDC2 FBLIM1 FBLN1 FBLN5 FBN1 FBN2 FBXL2 FBXL7 FCGRT FCHO2 FCN3 FER FERMT2 FGD4 FGD5 FGD6 FGF1 FGF12 FGF13 FGF14 FGF2 FGF7 FGFR1 FGFR2 FGGY FHIP1A FHIT FHL1 FHL5 FHOD3 FIGN FILIP1 FKBP10 FLNB FLRT2 FLT1 FLT3 FLT4 FMN1 FMN2 FMNL2 FMO2 FMOD FN1 FNBP1L FNIP2 FOS FOXO3 FOXP2 FRAS1 FREM1 FREM2 FRK FRMD4A FRMD4B FRMD5 FRMD6 FRY FSTL1 FSTL3 FSTL4 FSTL5 FZD4 FZD6 GAB1 GAB2 GABBR1 GABBR2 GABRB3 GABRG3 GADD45A GALNT13 GALNT15 GALNT17 GALNT18 GALNTL6 GAREM1 GARNL3 GARRE1 GAS6 GATA2 GATA6 GBE1 GCNT2 GDA GDF15 GEM GGT5 GHR GIPC1 GIPC2 GJA1 GJC1 GLDN GLI2 GLI3 GLIS3 GLUL GMPR GNA11 GNA14 GNAI1 GNAQ GNB4 GNG12 GNG7 GOLGA4 GOLGB1 GOLIM4 GOLM1 GPC3 GPC4 GPC5 GPC6 GPIHBP1 GPM6A GPR173 GPR39 GPRC5A GPSM1 GPX3 GRAMD2A GRAMD2B GRB10 GRB14 GREB1L GRHL2 GRIA1 GRIA2 GRIA3 GRID1 GRID2 GRIK1 GRIK2 GRIK4 GRIN2A GRIN2B GRIP1 GRK3 GRK4 GRM1 GRM5 GRM7 GRM8 GSN GSTA4 GSTT2B GTF2IRD1 GUCY1A1 GUCY1A2 GUCY1B1 GULP1 GXYLT2 HBA1 HBA2 HBB HCN1 HDAC5 HECTD2 HECW1 HECW2 HEPH HERC2 HES1 HEYL HGF HHIP HID1 HIF3A HIP1 HIPK3 HLA-DMB HMCN1 HMCN2 HPGDS HPSE2 HRH1 HS3ST4 HS6ST3 HSD17B12 HSDL2 HSP90B1 HSPA12A HSPA12B HSPA4L HSPA5 HSPB1 HSPB8 HSPG2 HYAL2 HYDIN ICA1 ICAM1 ID1 ID3 IDO1 IFIT2 IFNGR2 IFRD1 IFT140 IFT43 IFT81 IFT88 IGF1 IGF1R IGF2BP2 IGF2BP3 IGFBP4 IGFBP5 IGFBP7 IHO1 IL13RA1 IL17RC IL18 IL1R1 IL1R2 IL1RAP IL1RAPL1 IL1RAPL2 IL33 IL3RA IL4R IMMP2L INF2 INO80D INPP5A INSR INSYN2A INTS12 INTU IQCH IQCJ-SCHIP1 IQCK IQSEC2 IRAK3 IRS1 IRS2 ISM1 ITGA1 ITGA10 ITGA2 ITGA2B ITGA3 ITGA5 ITGA8 ITGA9 ITGAV ITGB5 ITGB6 ITGB8 ITGBL1 ITIH5 ITPKC ITPRID2 ITSN1 JADE3 JAG1 JAM2 JAM3 JCAD JDP2 JPH1 JPH2 JUN JUNB JUP KALRN KANK1 KANK2 KANK3 KANSL1L KATNAL2 KATNIP KAZN KCNAB1 KCNB2 KCND2 KCND3 KCNE1 KCNH7 KCNH8 KCNIP1 KCNIP4 KCNJ15 KCNMA1 KCNMB4 KCNQ1 KCNQ3 KCNS3 KCNT2 KCNU1 KCTD16 KCTD3 KCTD8 KDR KHDRBS2 KHDRBS3 KIAA0319 KIAA1217 KIAA1549 KIAA1549L KIAA1671 KIAA1958 KIAA2012 KIF13A KIF26B KIF27 KIF6 KIF9 KIRREL1 KIRREL3 KIT KITLG KLF11 KLF5 KLF7 KLF9 KLHDC1 KLHL29 KREMEN1 KRT7 KSR2 L3MBTL4 LAMA2 LAMA3 LAMA4 LAMA5 LAMB1 LAMB2 LAMC1 LAMC2 LAMC3 LAMP3 LAP3 LAPTM4A LAPTM4B LARGE1 LARP1B LCA5 LCAT LDB2 LDLRAD3 LEPR LGMN LGR4 LHFPL2 LHFPL3 LHFPL4 LHFPL6 LIFR LILRB3 LIMA1 LIMCH1 LIMK2 LIMS2 LIN7A LINGO1 LIPG LIPH LMCD1 LMLN LMNA LMO3 LMO7 LMOD1 LNX1 LONRF1 LONRF3 LPAR1 LPCAT2 LPIN3 LRCH2 LRFN5 LRGUK LRIG3 LRMDA LRP1 LRP11 LRP1B LRP2 LRP5 LRP6 LRRC1 LRRC32 LRRC49 LRRC4C LRRC8A LRRIQ1 LRRK1 LRRK2 LRRTM3 LRRTM4 LSAMP LTBP1 LTBP2 LTK LUM LURAP1L LUZP2 LXN MACC1 MACROD2 MAFK MAGI1 MAGI2 MAGI3 MAL2 MALRD1 MAML3 MAN2C1 MAOA MAOB MAP1B MAP1LC3A MAP2 MAP3K13 MAP3K15 MAP3K19 MAP3K20 MAP3K6 MAP6 MAP7 MAPK10 MAPK8IP1 MAPT MARCHF1 MARCHF10 MARCHF3 MARCHF4 MARCKS MARK1 MAST4 MATN2 MBOAT2 MCAM MCC MCF2L MCTP1 MDGA2 ME1 ME3 MECOM MEF2A MEF2C MEGF11 MEIS1 MEIS2 MEOX2 MERTK MEST MET METTL24 MFGE8 MGAT4C MGLL MGP MGST1 MGST2 MIB1 MICALL2 MICU3 MID1 MIER2 MIPOL1 MITF MLF1 MLPH MME MMP14 MMP16 MMP2 MMP26 MMP28 MN1 MOB3B MOCOS MOCS1 MOK MOXD1 MPDZ MPPED2 MRC2 MROH9 MRTFB MSRB3 MT-ATP8 MT-CO1 MT-CO3 MT-ND1 MT-ND2 MT-ND3 MT-ND4 MT-ND4L MT-ND5 MT-ND6 MTA3 MTARC2 MTCL2 MTHFD1L MTHFD2L MTMR3 MTMR7 MTSS2 MTURN MTUS1 MTUS2 MUC16 MXRA7 MXRA8 MYCT1 MYH10 MYH11 MYH14 MYLK MYO10 MYO16 MYO1B MYO1C MYO1D MYO1E MYO5B MYO5C MYO6 MYOCD MYOF MYRIP MYT1L NAALADL2 NALCN NALF1 NAMPT NAV1 NAV2 NAV3 NBEA NBEAL1 NBL1 NBPF1 NCAM2 NCKAP1 NCKAP5 NCMAP NCS1 NDNF NDRG1 NDRG2 NDST1 NEBL NECAB1 NECTIN2 NEDD4 NEDD4L NEGR1 NEK11 NEK5 NEK6 NELL1 NEO1 NES NEURL1B NEXN NFASC NFATC4 NFE2L1 NFIA NFIB NFIC NFIX NGF NHERF2 NHS NHSL1 NHSL2 NIBAN2 NID1 NID2 NKAIN2 NKAIN3 NKD2 NKX2-1 NLGN1 NLGN4X NLRP12 NMD3 NMNAT2 NNMT NOCT NOL4 NOS1 NOS1AP NOSTRIN NOTCH3 NOTCH4 NOVA1 NOVA2 NOX4 NPAS2 NPAS3 NPHP1 NPNT NPR3 NPTN NR1H3 NR2F1 NR2F2 NR3C2 NR4A1 NR5A2 NR6A1 NRCAM NREP NRG1 NRG2 NRG3 NRP1 NRP2 NRXN1 NRXN3 NSUN7 NTM NTN1 NTN4 NTNG1 NTRK2 NTRK3 NUAK1 NWD1 NXN OBSL1 OCA2 OCLN OPCML OPHN1 OSBPL10 OSBPL1A OSBPL6 OSMR P2RY14 P3H2 P4HA1 P4HB PACRG PACRGL PACSIN2 PALD1 PALLD PALM PALM2AKAP2 PALMD PALS1 PAPPA PAPSS2 PARD3 PARD3B PARM1 PARVA PARVB PAWR PAX5 PBX1 PCBP3 PCBP4 PCDH1 PCDH11X PCDH15 PCDH17 PCDH7 PCDH9 PCLO PCSK2 PCSK5 PCSK6 PDE10A PDE1A PDE1C PDE3A PDE5A PDE7B PDE8A PDGFA PDGFB PDGFC PDGFRB PDIA5 PDK4 PDLIM1 PDLIM3 PDLIM5 PDLIM7 PDPN PDZD2 PDZRN3 PDZRN4 PEAK1 PEAR1 PEBP4 PECAM1 PELI2 PER1 PER3 PEX5L PFKFB3 PGCKA1 PGM5 PHACTR1 PHACTR3 PHC2 PHLDB1 PHLDB2 PHLPP1 PID1 PIEZO2 PIK3C2A PIK3C2B PIK3C2G PIP5K1B PIR PITPNM2 PIWIL2 PKD1 PKHD1L1 PKIB PKIG PKNOX2 PKP2 PKP4 PLA1A PLA2G4A PLA2G4C PLA2R1 PLAGL1 PLAUR PLCB4 PLCE1 PLCH1 PLCL1 PLCXD3 PLD3 PLD5 PLEKHA5 PLEKHG1 PLEKHH2 PLEKHH3 PLIN2 PLLP PLOD1 PLOD2 PLPP1 PLPP3 PLPPR1 PLS1 PLS3 PLSCR2 PLSCR4 PLXDC2 PLXNA2 PLXNA4 PLXNB1 PLXNB2 PLXND1 PMP22 PNKD PODXL PON2 POR POU6F2 PPARG PPARGC1A PPFIA2 PPFIBP1 PPL PPM1E PPM1F PPM1H PPP1R14C PPP1R15A PPP1R9A PPP2CB PPP2R3A PPP4R4 PRDM11 PRDM16 PRDM5 PRDM6 PRELID2 PRELP PREX2 PRICKLE1 PRICKLE2 PRKAA2 PRKCE PRKD1 PRKG1 PRKN PRMT8 PROS1 PROSER2 PRR16 PRRX1 PRSS12 PRSS48 PRTG PRUNE2 PRX PSAP PSD3 PTCHD4 PTGFR PTGIR PTGIS PTGR1 PTH1R PTK2 PTK7 PTP4A3 PTPN12 PTPN13 PTPN14 PTPN21 PTPN3 PTPRB PTPRD PTPRF PTPRG PTPRK PTPRM PTPRN2 PTPRQ PTPRS PTPRT PTPRU PXDC1 PXDN PXDNL PYGL PYGO1 QKI QSOX1 RAB20 RAB23 RAB31 RAB3C RADIL RAI14 RAI2 RALGAPA2 RALGPS2 RALYL RAMP3 RANBP17 RAPGEF3 RAPGEF4 RAPGEF5 RAPH1 RARB RARRES1 RASAL2 RASEF RASGEF1B RASGRF1 RASIP1 RASSF8 RAVER2 RBFOX1 RBFOX2 RBFOX3 RBM20 RBM47 RBMS2 RBMS3 RBPMS RCAN2 RCN1 RDX RELN REPS2 RERG RERGL REV3L RFTN2 RFX2 RGCC RGL1 RGL3 RGMA RGS12 RGS13 RGS16 RGS5 RGS6 RGS7 RGSL1 RHBDL3 RHOBTB1 RHOBTB3 RHOJ RHOQ RILPL1 RIMBP2 RIMKLB RIMS1 RIMS2 RIN2 RIPOR1 RIPOR3 RND3 RNF130 RNF144B RNF150 RNF152 RNF180 RNF212B RNF217 RNF24 ROBO1 ROBO2 ROBO4 ROR1 ROR2 RP1 RPGR RPH3A RPS6KA2 RPS6KA6 RRAD RRAS RRBP1 RSPH3 RTN1 RTN4 RTN4RL1 RUFY3 RUNX1T1 RUSC2 RXFP1 RXRA RYR1 RYR2 RYR3 SAMD12 SAMD4A SAMD5 SASH1 SAT1 SAV1 SAXO2 SBF2 SCARA3 SCARB1 SCARB2 SCARF1 SCARF2 SCGN SCIN SCMH1 SCML1 SCML2 SCN1A SCN3A SCN7A SCN9A SCNN1A SCNN1B SCPEP1 SCUBE1 SDC2 SDC4 SDCBP SDK1 SEC14L1 SECISBP2L SEL1L2 SELENBP1 SELENOP SEMA3A SEMA3C SEMA3E SEMA3F SEMA4A SEMA5A SEMA6A SEMA6D SEPTIN10 SERPINB6 SERPINE1 SERPING1 SERPINH1 SESTD1 SEZ6L SFRP4 SFTPA1 SFTPA2 SFTPB SFTPC SGCD SGCE SGCZ SGIP1 SGK1 SGMS2 SGSM1 SH2D4A SH3BGRL2 SH3BP4 SH3BP5 SH3D19 SH3GL2 SH3PXD2A SH3PXD2B SH3RF1 SH3RF2 SH3RF3 SHANK2 SHANK3 SHC2 SHC3 SHE SHISA6 SHROOM1 SHROOM2 SHROOM3 SHROOM4 SHTN1 SIK2 SIL1 SIPA1L2 SKAP2 SLC11A1 SLC12A8 SLC22A15 SLC22A23 SLC22A3 SLC22A31 SLC24A3 SLC25A23 SLC25A27 SLC25A29 SLC25A37 SLC26A3 SLC27A6 SLC2A9 SLC30A10 SLC34A2 SLC35D4 SLC35F3 SLC35F4 SLC38A2 SLC39A14 SLC39A8 SLC40A1 SLC43A2 SLC44A1 SLC44A3 SLC66A2 SLC6A4 SLC7A11 SLC7A14 SLC7A2 SLC8A1 SLC9A2 SLCO2A1 SLCO2B1 SLCO4A1 SLIT2 SLIT3 SMAD1 SMAD6 SMAD9 SMARCA1 SMIM14 SMOC2 SMTN SNAP91 SNED1 SNRPN SNTG1 SNX24 SOBP SOD3 SORBS1 SORBS2 SORBS3 SORCS1 SORCS2 SORCS3 SORT1 SOX13 SOX4 SOX5 SOX6 SPACA6 SPAG1 SPAG16 SPAG17 SPARC SPARCL1 SPART SPATA16 SPATA6 SPATA6L SPIRE1 SPNS2 SPOCK1 SPOCK3 SPON1 SPRED1 SPRED2 SPSB1 SPTBN1 SPTBN4 SPTLC3 SQSTM1 SRGAP1 SRPX SRRM1 SRRM4 SSBP2 SSC5D ST14 ST18 ST3GAL6 ST6GALNAC3 ST6GALNAC5 ST7 STARD13 STARD8 STARD9 STEAP2 STK3 STK32A STK33 STON2 STOX2 STPG2 STX3 STXBP1 STXBP4 STXBP5L STXBP6 SUGCT SULF1 SULF2 SULT1C2 SUN1 SV2B SV2C SVEP1 SVIL SWAP70 SYBU SYN2 SYN3 SYNPO SYNPO2 SYNPR SYT1 SYT14 SYT17 SYTL4 TACC2 TAF13 TAFA5 TAGLN TAL1 TAMALIN TANC1 TANC2 TBC1D12 TBC1D16 TBC1D2 TBC1D8 TBC1D9 TBX2 TBX3 TBX4 TBX5 TCEA3 TCEAL9 TCF4 TCF7L1 TCF7L2 TCIM TDRD10 TDRP TEAD1 TEAD2 TEAD3 TEAD4 TEF TEK TENM2 TENM3 TENM4 TENT5A TERB1 TEX9 TFPI TGFB1I1 TGFB2 TGM2 THBS1 THBS2 THRB THSD1 THSD4 THSD7A THSD7B TIE1 TIMM23B TIMP1 TIMP2 TIMP3 TINAGL1 TJP1 TLE2 TLL1 TLL2 TLN2 TMC1 TMC5 TMC7 TMEFF2 TMEM100 TMEM108 TMEM132D TMEM150C TMEM163 TMEM178B TMEM204 TMEM232 TMEM233 TMEM255B TMEM38A TMEM44 TMEM45A TMEM47 TMEM51 TMOD1 TMPRSS2 TMTC1 TMTC2 TNC TNFRSF10B TNFRSF10D TNFRSF19 TNR TNS1 TNS2 TNS3 TNXB TOX2 TP53I11 TPCN1 TPD52L1 TPM1 TPM2 TPM4 TPST1 TRABD2B TRHDE TRIM2 TRIO TRIP10 TRIQK TRMT9B TRPC1 TRPC4 TRPC6 TRPC7 TRPM3 TRPM4 TSHZ2 TSPAN12 TSPAN15 TSPAN18 TSPAN3 TSPAN4 TSPAN9 TTC23 TTC28 TTC34 TTC39A TTC6 TTC7B TTC8 TTLL7 TUBA4B TUBB6 TULP3 TUSC3 TWIST2 TWSG1 UACA UBC UBE2E2 UBTD1 UBTD2 UGCG UGDH UGGT2 UNC13B UNC5B UNC5C UNC5D UNC79 USH2A USP32 USP40 USP43 USP53 USP54 USP6NL VASH1 VAV2 VCAN VCL VEGFA VEGFC VEPH1 VGLL3 VIPR1 VLDLR VMP1 VSIG10 VSNL1 VWA3A VWA3B VWC2L VWF WARS1 WASF3 WDFY3 WDPCP WDR13 WDR19 WDR25 WDR27 WDR49 WDR72 WFS1 WIF1 WLS WNK2 WNT2B WNT5B WSB1 WWC1 WWC2 WWTR1 XKR4 YAP1 YBX3 ZBTB16 ZBTB46 ZBTB7C ZC2HC1A ZC3H12C ZCCHC14 ZCCHC24 ZFAND5 ZFHX3 ZFP36L1 ZFPM2 ZFYVE9 ZHX3 ZMIZ1 ZNF117 ZNF19 ZNF331 ZNF347 ZNF366 ZNF385B ZNF385D ZNF423 ZNF438 ZNF462 ZNF471 ZNF516 ZNF521 ZNF532 ZNF536 ZNF608 ZNF618 ZNF704 ZNF730 ZNF804B ZNRF3 ZP3 ZSCAN5A ZSWIM5 ZSWIM6 ZYG11B
Column: media-19.xlsx-up_6-feature

Paper: PMC7924267 (part 4 of 11)
